Paper: PMC5687722
Source: Rummagene, which extracts columns of genes from supplementary tables. Genes are given as human symbols even where the study used another organism, and not in the table's order.

Column: pone.0185973.s002.xlsx-Table_2-Unnamed_2
Caption: study. We studied three cohorts of cases and their respective controls. (Table A in **S1 File**)  Contains additional tables discussed above.(XLSX)  Click here for additional data file
Genes (156): GZMA, TNFRSF10A, CXCR5, KLRB1, CREG1, NELL2, MAF, H2AC18, BCL11B, LY96, HLA-DQA1, DNASE1L3, CLEC2D, SELL, OAS2, SKAP1, LAT, SIAH2, DENND1C, ARL4C, ITK, CD247, TBX21, FYN, GNLY, SRD5A1, SLAMF7, IL1R2, VEGFA, FCRL3, PRF1, RNASE1, CTSW, VNN1, SMARCD3, RASGRP1, CENPF, IL23A, TNFAIP6, LHFPL2, ZNF598, KLRG1, IL18R1, TRA, CFLAR, NAMPT, CDC25B, CYFIP2, RBM47, MAPRE2, POU2AF1, POU2F2, CD3G, TCN2, ADA2, KLRK1, CD8A, PIK3IP1, EEIG1, NKG7, BCL2, SLFN5, MMP9, DENND2D, MMP2, RUNX3, NUP58, CHI3L2, IL10RA, SOAT2, CD79A, MECOM, HLA-DMA, STAU1, ZAP70, KLRC2, NCR3, CD5, SAMSN1, TSPAN32, GYG1, CHPT1, ABLIM1, ADGRG5, HNF1B, ST3GAL6, ICAM2, H2AC6, H2AX, IL32, ITGAL, KSR1, VSIG4, CBX4, FANCA, CD27, SLC7A5, CCL5, SFRP1, CD6, TATDN2, GZMK, CA1, CD1C, TMC6, BACH2, TMEM158, SIT1, NFATC2, DYRK2, LILRB4, FCMR, GLG1, ATM, TGFBR3, NLRC3, FLT3LG, IL2RB, CD79B, TMC8, FCRL5, CX3CR1, USP10, CRIP1, ITIH2, DUSP1, RGS20, MAP4K1, ITPKB, CEP57L1, WNT5A, IL7R, IL16, RAD21, POLR2B, LCK, PTPN4, SHTN1, CTSK, AREG, BCL6, ADGRG1, CD3D, HP, CD8B, GZMH, GZMB, CLC, LBH, HOMER2, KMT2A, MYOM2, TCF7, ANOS1, S1PR1, PASK

Column: pone.0185973.s002.xlsx-Table_3-Unnamed_1
Caption: study. We studied three cohorts of cases and their respective controls. (Table A in **S1 File**)  Contains additional tables discussed above.(XLSX)  Click here for additional data file
Genes (128): CD3G, CREG1, GYG1, SIT1, TBX21, ZAP70, TSPAN32, CFLAR, LCK, PASK, CDC25B, TRA, CTSW, SIAH2, CD8A, NKG7, GZMH, CRIP1, BCL11B, CTSK, LAT, NELL2, H2AC18, KLRB1, VNN1, CENPF, STAU1, TNFRSF10A, PRF1, HP, ARL4C, TMC6, GZMA, ITGAL, KLRC2, CX3CR1, ITK, CD1C, IL16, GNLY, TGFBR3, CCL5, ADA2, FLT3LG, MMP9, CHI3L2, HOMER2, RGS20, CD247, CD5, IL18R1, CD6, GZMK, MECOM, DNASE1L3, POU2AF1, HLA-DQA1, RAD21, GLG1, TNFAIP6, H2AX, DYRK2, SLFN5, FCRL5, MMP2, BACH2, SAMSN1, KLRG1, EEIG1, SLAMF7, ABLIM1, ANOS1, RNASE1, CYFIP2, FANCA, MAPRE2, IL32, NCR3, TMC8, FYN, RASGRP1, ADGRG1, CBX4, IL7R, TCF7, H2AC6, PTPN4, WNT5A, BCL2, USP10, MYOM2, LY96, CHPT1, CLC, ZNF598, DUSP1, IL2RB, AREG, NFATC2, GZMB, FCRL3, BCL6, CD8B, ITPKB, CEP57L1, VSIG4, MAP4K1, ATM, POU2F2, SELL, ST3GAL6, CD3D, IL1R2, OAS2, IL10RA, ICAM2, LHFPL2, KSR1, KMT2A, TCN2, RUNX3, TATDN2, SFRP1, POLR2B, CLEC2D, DENND2D, MAF, LBH

Column: pone.0185973.s002.xlsx-Table_9-Unnamed_1
Caption: study. We studied three cohorts of cases and their respective controls. (Table A in **S1 File**)  Contains additional tables discussed above.(XLSX)  Click here for additional data file
Genes (11): TRA, LCK, ACTB, SLC7A5, NFATC2, CD3D, LAT, CD3G, AREG, ZAP70, NFATC3

Column: pone.0185973.s002.xlsx-Table_10-Table_10_TBM_vs_HC_comparison_both_uncorrected_and_corrected_for_cell_number_top_30_probes_shown
Caption: study. We studied three cohorts of cases and their respective controls. (Table A in **S1 File**)  Contains additional tables discussed above.(XLSX)  Click here for additional data file
Genes (17): TATDN2, UBE2G2, FAM222B, LYZ, PGAM2, RNF144A, DENND2D, DDX47, NKX2-5, CD5, NFATC2, SLC25A15, APBB1, PPP2R2D, GOT2, ZBTB4, MAGED2
